Gene lists read by software from the paper's tables and supplementary files (Rummagene). Names were converted to human gene symbols, whatever the organism studied; row order is not kept.

Genes (8): CPSF2, IRF8, RPLP0, LGALS3, TALDO1, HSP90B1, HMGB1, VIM
Column: v1.xml-Table_1-Protein

Paper: PMC4758217
